Paper: PMC5666336
Source: Rummagene, which extracts columns of genes from supplementary tables. Genes are given as human symbols even where the study used another organism, and not in the table's order.

Column: ijbsv13p1213s3.xls-Sheet_1-Gene_name
Caption: Supplementary Table S2  Click here for additional data file
Genes (1409): AANAT, ABCC4, ABCD3, ABCE1, ABLIM1, ABR, ABTB2, ACACA, ACOXL, ACSF3, ACSL4, ACTB, ACTC1, ACTMAP, ACTN1, ACTR3, ACTR3B, ACVRL1, ADAM11, ADAMTSL5, ADARB1, ADCY7, ADGRG1, ADGRL1, ADNP, ADORA1, AFAP1, AGAP1, AGAP3, AGO2, AGPAT3, AHI1, AKAP13, AKNA, ALDH3B1, ALKBH6, ALOXE3, ALPI, AMACR, AMBRA1, AMIGO3, ANGPT1, ANKIB1, ANKLE2, ANKRA2, ANKRD11, ANKRD28, ANKRD42, ANKRD44, ANKRD53, ANKRD65, ANKS3, ANKS6, AP1M1, AP1S2, AP3B2, AP3S2, AP4M1, APBB2, APLN, APLP2, ARAP1, ARC, ARFRP1, ARHGAP11A, ARHGAP23, ARHGAP45, ARHGEF10L, ARHGEF11, ARHGEF12, ARHGEF16, ARHGEF18, ARHGEF28, ARHGEF3, ARHGEF4, ARID1A, ARID1B, ARID3A, ARID5A, ARK2N, ARL10, ARL6IP1, ARMC5, ARNT2, ARRB1, ART5, ASAP1, ASB13, ASB2, ASF1B, ASIC3, ASTN2, ASXL1, ATAD1, ATAT1, ATG7, ATIC, ATP11C, ATP1B2, ATP2A1, ATP2B4, ATP6V0C, ATP6V0E2, ATP6V1B1, ATP7A, ATP8B1, ATPAF2, ATRX, ATXN10, AVIL, AVPR2, AXIN2, AZIN1, B3GNT4, BAIAP3, BAZ1B, BCAT1, BCKDK, BCL2L1, BCL2L11, BCL2L12, BCL6, BCR, BEGAIN, BIN1, BMF, BMPR1B, BRD4, BRD9, BRF1, BRSK2, BSDC1, BTN2A1, BTN3A2, C11orf68, C12orf57, C16orf86, C19orf12, C1QTNF6, C1orf122, C1orf159, C2, C21orf58, C21orf91, C3orf62, C4orf46, CA14, CABIN1, CABLES1, CABP1, CACNA1G, CALCOCO2, CALD1, CAMK1D, CAMKK1, CAMKK2, CAMSAP1, CAMSAP2, CAND2, CAP2, CARD10, CARMIL1, CARNS1, CATSPERG, CBFA2T2, CBS, CCDC120, CCDC14, CCDC38, CCDC68, CCDC82, CCDC85C, CCDC90B, CCM2L, CCND1, CCNG2, CCNO, CCNP, CCNY, CCP110, CCPG1, CCR10, CCR7, CDC14B, CDC42BPA, CDCA3, CDCA5, CDCA7, CDIP1, CDIPT, CDK12, CDK17, CDK2AP2, CDK9, CDKAL1, CDKN1A, CDKN2B, CDKN2D, CDON, CDS2, CDYL, CDYL2, CEBPA, CELF1, CEP192, CEP68, CEP89, CERS4, CFAP20DC, CHCHD7, CHD4, CHD9, CHEK2, CHLSN, CHMP4A, CHRD, CHRM5, CHST11, CHTF8, CLASP1, CLASP2, CLDN12, CLDN5, CLDN6, CLDND1, CLIP1, CLSTN3, CLTC, CLTCL1, CMIP, CNN2, CNOT10, CNOT2, CNOT4, CNOT6L, CNTFR, COBL, COCH, COL11A2, COMMD2, CORO1C, COXFA4L3, CPN2, CPNE9, CPT1A, CRAMP1, CREB5, CREBRF, CRTC3, CRYBG2, CRYM, CRYZL1, CSAD, CSF3, CSGALNACT1, CTBP1, CTBP2, CTDSPL, CTIF, CTSB, CUL1, CUL4A, CUTC, CXXC1, CXXC5, CYB561A3, CYCS, CYGB, CYP1A1, CYRIB, CYTH1, CYTH2, DAB2IP, DACT1, DACT3, DAG1, DAGLA, DAPK1, DAZAP1, DBN1, DCAF1, DCST2, DDIT4, DDX17, DDX5, DEDD, DENND1A, DENND1B, DENND1C, DENND5A, DFFB, DGKA, DGKD, DHFR, DHX30, DHX35, DHX38, DIO2, DIP2A, DIS3L2, DKKL1, DLAT, DLG1, DLGAP4, DLX2, DLX3, DLX4, DNAAF19, DNAJA3, DNAJB5, DNAJC14, DNAJC5, DNAJC6, DNASE1, DNMT3B, DOCK4, DOHH, DOK2, DOK7, DOT1L, DPF1, DPYSL2, DRAM1, DST, DTWD1, DTX2, DUS1L, DUS2, DUSP6, DUSP9, DVL1, DYDC2, EBF4, ECEL1, ECPAS, EEF2K, EEFSEC, EEIG1, EEIG2, EFNA3, EGFR, EGLN3, EGR3, EHD2, EHMT1, EIF4E, EIF4G3, ELF3, ELFN1, ELL2, ELP3, EMILIN1, EML4, ENAH, ENO3, ENTREP3, EPB41, EPB41L1, EPHB4, EPHX1, EPN2, EPS15, EPS15L1, ERICH5, ERN1, ERO1B, ESPL1, ESPN, EVA1C, EVC, EXD1, EXO5, EXOC6, EXT1, EXTL3, FAAP100, FAM117A, FAM120A, FAM131B, FAM168A, FAM174B, FAM222A, FAM222B, FAM234A, FAM53B, FAM53C, FAM76B, FAM89B, FAM90A1, FANCD2, FBLIM1, FBN1, FBRSL1, FBXL12, FBXL15, FBXL16, FBXL8, FBXO32, FDXR, FERMT1, FES, FGD6, FGF2, FICD, FLRT3, FMNL1, FMNL2, FNBP4, FOS, FOSB, FOSL1, FOSL2, FOXH1, FOXJ3, FOXK1, FOXK2, FOXL1, FOXP3, FOXRED2, FRG2C, FRMD3, FRS2, FST, FTO, FXN, FZR1, GAB2, GAL3ST4, GAPVD1, GARIN2, GARNL3, GART, GAS7, GATAD2A, GATAD2B, GBX2, GCK, GDNF, GHRL, GIGYF2, GINS3, GINS4, GIPC1, GLB1L, GLI4, GLIPR1L2, GLIPR2, GLS2, GLTPD2, GLUL, GMFG, GMPS, GNA12, GNB1L, GORASP2, GPANK1, GPATCH8, GPBAR1, GPER1, GPHN, GPR137, GPR156, GPR35, GPRC5B, GPS2, GPSM1, GPT2, GRAMD1B, GRAP, GRB10, GREB1L, GREP1, GRHL3, GRID1, GRIN1, GRN, GSK3B, GSR, GSTZ1, GTF2H2, GTF3C1, GTPBP2, H2BC11, H2BC15, H4C9, HAP1, HAPLN3, HAS1, HAS3, HBP1, HBS1L, HCFC2, HCST, HDAC4, HDAC7, HDGFL2, HECTD4, HEG1, HEMK1, HES2, HES6, HEXIM1, HGD, HIC1, HIF1A, HIRA, HK1, HLA-B, HMGA2, HNRNPD, HNRNPR, HOXA3, HOXC11, HPCAL1, HPS1, HPX, HSPA8, HSPB6, HSPB8, HSPD1, HUWE1, IBTK, IDE, IDH2, IFT172, IFT38, IFT80, IGF1R, IGF2, IGF2BP2, IGSF22, IL11RA, IL17RC, IL32, IMMT, ING1, ING4, INKA2, INO80, INPP5A, INTS7, INTS9, INVS, IP6K2, IPPK, IQCE, IQSEC1, IRF1, IRF3, IRF7, IRF9, IRGQ, ISLR2, ITGA7, ITPK1, ITPR1, ITPRID2, JADE2, JAK3, JARID2, JDP2, JPT1, JUN, KANK1, KAT7, KATNAL1, KATNAL2, KATNBL1, KAZALD1, KCNIP2, KCNN4, KCTD13, KCTD17, KDM3B, KDM4B, KIAA0930, KIAA1549, KIAA1671, KIAA1958, KIF13A, KIF1B, KIF21B, KIF26A, KIF2A, KIF3C, KIFC2, KIZ, KLF12, KLF14, KLF15, KLHL13, KLK15, KNDC1, KPNB1, KREMEN2, KSR1, KTN1, LAMA5, LAPTM5, LARP1, LARP4B, LBX2, LCMT2, LDB3, LDLR, LDLRAD3, LENG8, LEPROTL1, LETM1, LFNG, LGI3, LGI4, LHFPL2, LIF, LIMCH1, LIMK1, LINGO1, LMBR1, LMNB1, LMNB2, LMTK1, LONP2, LPCAT1, LPP, LPXN, LRFN1, LRP8, LRRC57, LRRFIP1, LRRK1, LSMEM1, LSP1, LTB4R, LYPD1, MAD1L1, MADCAM1, MADD, MAFB, MAFF, MALT1, MAP1LC3B, MAP2K5, MAP2K7, MAP3K12, MAP3K14, MAP3K20, MAP4, MAP4K1, MAP4K4, MAP7, MAPK14, MAPK4, MAPK8IP3, MAPKAP1, MAPKAPK3, MAPT, MARCHF8, MARCKSL1, MBD5, MBNL3, MBOAT1, MBP, MC1R, MCOLN3, MCRIP1, MCRS1, MCTP1, MCTP2, MCU, MDGA1, MDM4, MDN1, MED13L, MED14, MED29, MEF2B, MEIS2, MEIS3, MEPCE, METRNL, METTL16, METTL8, MEX3B, MFSD11, MFSD12, MFSD2A, MGAT5, MGAT5B, MGLL, MGRN1, MIB2, MICAL3, MIDEAS, MIEF2, MINAR1, MINK1, MIPOL1, MIS12, MKS1, MLEC, MLLT1, MLPH, MOB3A, MPP7, MPRIP, MRPS11, MRTFA, MSANTD2, MSI2, MST1R, MTA1, MTA3, MTAP, MTCL1, MTHFR, MTMR2, MTMR3, MTPAP, MTREX, MTUS1, MXD3, MYB, MYC, MYD88, MYL4, MYL5, MYL6, MYLIP, MYO10, MYO1A, MYO1D, MYOZ3, NAA15, NAA25, NACC2, NANOS1, NARF, NAT16, NATD1, NAV1, NAV2, NBPF11, NCAM2, NCK1, NCKAP1, NCLN, NCOA1, NCOA3, NCOA7, NCOR1, NCOR2, NCS1, NDE1, NDRG1, NDST1, NDUFAF5, NDUFAF6, NEIL1, NEK8, NEU1, NF2, NFAT5, NFATC3, NFATC4, NFE2L1, NFIA, NFIC, NFKBID, NFKBIZ, NGEF, NGFR, NIBAN2, NKAIN4, NKPD1, NKX2-1, NKX3-1, NLE1, NLRC5, NOAZFP, NOD1, NODAL, NOTCH4, NOXO1, NPAS1, NPAS2, NPAT, NPEPPS, NPLOC4, NPRL3, NPY4R, NR3C1, NRDE2, NRGN, NRL, NRXN3, NSD1, NSD2, NSDHL, NSFL1C, NT5C2, NT5M, NUDCD3, NUTM2A, NUTM2B, NUTM2D, NUTM2E, NXF1, NXPE3, NXPH3, OASL, OBSCN, OGDH, OGFOD1, OGG1, OLFM2, OPA1, OPHN1, ORMDL2, OS9, OSBP2, OSBPL7, OSCAR, OVOL1, P3H1, PACS2, PACSIN3, PAK1, PAK4, PALLD, PALM, PAQR6, PARD3B, PARP10, PATL2, PAWR, PBRM1, PBX2, PBXIP1, PC, PCBP2, PCED1A, PCF11, PCGF3, PCGF6, PCID2, PCYOX1L, PDE10A, PDE4C, PDE6G, PDE8B, PDLIM2, PDS5A, PDXDC1, PDXK, PER3, PERM1, PEX14, PEX2, PFAS, PGA3, PGA4, PGAP2, PGBD5, PGC, PGF, PGRMC2, PHETA1, PHF20, PHF21A, PHF3, PHF7, PHKB, PHKG1, PHLDB1, PHLPP2, PICALM, PIDD1, PIGQ, PIGV, PIGZ, PIK3C2B, PIK3C3, PIK3CB, PILRB, PIMREG, PIP4K2C, PIP5K1C, PIP5KL1, PKD1, PKDCC, PKMYT1, PKP3, PKP4, PLCL2, PLEKHA2, PLEKHA6, PLEKHA7, PLEKHG3, PLIN5, PLVAP, PMAIP1, PMM2, POC1A, PODNL1, PODXL, POGK, POLD3, POLK, POLM, POLR1A, POLR2A, POLR3H, POT1, POU5F1, POU6F1, PPARGC1B, PPFIA3, PPFIBP1, PPHLN1, PPIL2, PPM1F, PPP1CC, PPP1R15A, PPP1R9A, PPP2R2B, PPY, PRDM15, PRDM2, PRICKLE4, PRKAR1B, PRKCH, PRKCZ, PRKD2, PRMT7, PROCA1, PRODH, PRPSAP1, PRR20C, PRR5L, PRRT2, PRRT4, PRSS8, PRUNE1, PSG6, PSIP1, PSMB8, PSMC3IP, PTBP2, PTK2B, PTP4A2, PTPN4, PTPRA, PTX4, PUM3, PWWP2B, PXN, R3HDM1, RAB11FIP3, RAB28, RAB2A, RAB30, RAB37, RAB3IP, RAB40C, RAB6B, RABGAP1L, RABL2A, RABL2B, RABL6, RAD18, RAD23A, RAD50, RAD51D, RAD54L2, RAD9A, RAI1, RALGDS, RALGPS1, RAP1GAP2, RAPGEF1, RASA3, RASAL2, RASSF8, RBFOX2, RBM15, RBM48, RCBTB2, RCOR1, RDH13, RDX, RECQL5, REEP1, RELB, RELL2, REM2, REPS1, RFFL, RGL2, RGS3, RHBDD2, RHBDD3, RHBDF1, RHOT1, RIBC1, RIMKLB, RIN1, RIN3, RMP64, RND2, RNF111, RNF122, RNF167, RNF2, RNF213, RNF216, RNF41, RNF5, RNFT2, RNGTT, RNPEPL1, ROCK2, ROM1, ROMO1, RPAIN, RPP14, RPRD2, RPS6KA4, RPTOR, RPUSD1, RRAD, RRP1B, RSRC1, RSRP1, RTCA, RTKN, RUNDC3A, RXRA, SACM1L, SAMD11, SBNO2, SC5D, SCAF11, SCHIP1, SCMH1, SCNN1D, SCRIB, SDCBP2, SDSL, SEC23A, SEC23IP, SEC24D, SEMA4B, SEMA4G, SEPTIN9, SERAC1, SESTD1, SETD2, SETD5, SETD6, SETX, SFMBT2, SH2D3C, SH3BP2, SH3BP5, SH3PXD2A, SH3PXD2B, SH3RF1, SH3TC1, SH3TC2, SHISA7, SHOX2, SHROOM3, SIN3A, SIRT6, SKA3, SKI, SLAMF7, SLC10A3, SLC11A1, SLC11A2, SLC12A3, SLC12A8, SLC16A11, SLC17A7, SLC19A1, SLC23A3, SLC25A43, SLC25A44, SLC27A4, SLC29A1, SLC29A2, SLC29A4, SLC30A3, SLC35D2, SLC38A2, SLC39A14, SLC44A1, SLC45A4, SLC46A1, SLC4A11, SLC4A7, SLC5A3, SLC6A8, SLC7A1, SLC7A5, SLC9A1, SLCO3A1, SLX9, SMAD3, SMARCA4, SMARCB1, SMARCC1, SMC5, SMCHD1, SMG6, SMG8, SMIM29, SMOC1, SMURF2, SNX14, SOD2, SOX15, SP2, SP6, SPAG9, SPATA6L, SPECC1, SPECC1L, SPEG, SPEN, SPHK1, SPIRE2, SPRED2, SPTLC3, SRCAP, SRGAP1, SRGAP2, SRRM3, SRSF3, SRSF5, SSH1, SSR1, ST3GAL2, ST3GAL3, ST3GAL4, ST7, STAG1, STAP2, STARD8, STAT6, STAU2, STEAP3, STK10, STK24, STK32A, STXBP5, SUFU, SULT1A1, SUOX, SUPT3H, SUPT4H1, SYBU, SYDE1, SYNCRIP, SYVN1, TAB2, TACC2, TADA2A, TAFA2, TAMM41, TARS2, TAS1R1, TBC1D14, TBC1D16, TBC1D24, TBC1D25, TBC1D30, TBC1D3F, TBC1D7, TBCC, TBL1X, TBL1XR1, TBX2, TCF20, TCF3, TCOF1, TECPR1, TEDC2, TEKT2, TEPSIN, TET2, TEX36, TFAP4, TFCP2, TGFA, TGFBR3, THAP4, THBS1, THNSL2, THOC5, THPO, THRA, THRB, TINAGL1, TINF2, TJAP1, TJP1, TK1, TK2, TLCD3B, TLK2, TLN2, TM4SF1, TMBIM6, TMC4, TMC5, TMC7, TMC8, TMEM129, TMEM151A, TMEM184A, TMEM184B, TMEM200B, TMEM229B, TMEM248, TMEM268, TMEM51, TMEM52, TMUB2, TMX4, TNFAIP8, TNFRSF1A, TNFSF13, TNK2, TNPO3, TNRC18, TNRC6A, TNS1, TNS3, TOGARAM2, TOM1L1, TOR1AIP1, TOX2, TP53, TP53I13, TP53INP2, TPM4, TRA2B, TRAF3, TRAF3IP2, TRAF4, TRAPPC14, TRAPPC2L, TRAPPC6A, TRAPPC9, TRIM16, TRIM26, TRIM29, TRIM33, TRIM55, TRIM74, TRIO, TRPC4AP, TSLIG3A, TSPAN14, TSPAN15, TSPAN9, TTC3, TTC5, TTC7A, TTC7B, TTLL11, TTLL3, TTLL4, TTPAL, TTYH1, TTYH3, TUBA4A, TUBA8, TUBB3, TULP4, TUT4, U2SURP, UBAC2, UBALD2, UBAP2L, UBE2F, UBE2G1, UBE2R2, UBE3B, UBE4B, UBR1, UBR5, UIMC1, UMAD1, UPP1, URGCP, USF1, USHBP1, USP10, USP11, USP13, USP2, USP24, USP28, USP32, USP34, USP35, USP4, USP40, USP48, USP9X, VAC14, VAMP1, VANGL1, VAPA, VAV2, VGF, VPS13A, VPS13D, VPS37D, VSTM2A, VTCN1, WAC, WARS2, WDHD1, WDR41, WDR45, WDR55, WDR81, WDR86, WIPF2, WNK1, WNK3, WNK4, WNT5A, WNT7B, WSB1, WWC1, WWC2, WWP2, XPO1, XPO6, XPR1, XXYLT1, YJU2B, ZBED1, ZBTB21, ZBTB38, ZBTB47, ZBTB7B, ZC3H11A, ZC3H12B, ZC3H4, ZCCHC14, ZCCHC7, ZCRB1, ZCWPW1, ZDHHC5, ZEB1, ZFAND3, ZFAT, ZFHX3, ZFP64, ZFTRAF1, ZFYVE28, ZHX3, ZMYM3, ZMYND8, ZNF148, ZNF169, ZNF205, ZNF230, ZNF232, ZNF24, ZNF250, ZNF263, ZNF277, ZNF286A, ZNF362, ZNF37A, ZNF432, ZNF446, ZNF496, ZNF503, ZNF512B, ZNF517, ZNF524, ZNF547, ZNF550, ZNF557, ZNF585B, ZNF609, ZNF618, ZNF646, ZNF692, ZNF699, ZNF7, ZNF74, ZNF789, ZNF837, ZNF839, ZNF843, ZNF853, ZNRD2, ZNRF1, ZNRF3, ZSWIM8, ZZEF1

Column: ijbsv13p1213s3.xls-Sheet_1-Gene_name_1
Caption: Supplementary Table S2  Click here for additional data file
Genes (1462): AANAT, ABCC4, ABHD14A, ABLIM1, ABR, ABTB2, ACACA, ACD, ACHE, ACOXL, ACSF3, ACTA1, ACTB, ACTC1, ACTG1, ACTMAP, ACTN1, ACTR3, ACTR3B, ACVRL1, ADAM11, ADAMTSL5, ADARB1, ADCY7, ADGRG1, ADGRL1, ADORA1, AGAP1, AGAP3, AGO2, AGPAT3, AGTPBP1, AHDC1, AHI1, AHRR, AIRIM, AKAP13, AKNA, ALDH3B1, ALMS1, ALOX15, ALOXE3, ALPI, AMIGO3, ANKLE2, ANKRD11, ANKRD28, ANKRD42, ANKRD44, ANKRD53, ANKRD65, ANKS3, AOPEP, AP1M1, AP1S2, AP2A2, AP3B2, AP4M1, APLN, APLP2, APOBEC3D, APOM, ARAP1, ARC, ARFGEF1, ARFRP1, ARHGAP10, ARHGAP11A, ARHGAP12, ARHGAP23, ARHGAP26, ARHGAP39, ARHGAP45, ARHGEF10L, ARHGEF11, ARHGEF18, ARHGEF3, ARHGEF4, ARHGEF7, ARID1B, ARID3A, ARID5A, ARL10, ARMCX3, ARMCX5, ARNT, ARNT2, ARRB1, ARSA, ART5, ASAP1, ASB13, ASB2, ASB3, ASH1L, ASIC3, ATAD1, ATAT1, ATE1, ATF3, ATF5, ATG2A, ATG7, ATIC, ATP11A, ATP11C, ATP1B1, ATP1B2, ATP2A1, ATP2B1, ATP6V0C, ATP6V0E2, ATP7A, ATPAF2, ATRX, ATXN10, ATXN2, AVIL, AVPR2, AXIN1, AXIN2, B3GNT4, BAIAP3, BCAR3, BCAT1, BCKDK, BCL2L1, BCL2L11, BCL3, BCL6, BCR, BEGAIN, BEST2, BICC1, BIN1, BLOC1S5, BLTP3A, BMF, BMPR1B, BPTF, BRD4, BRD7, BRD9, BRF1, BRSK2, BSDC1, BTBD19, BTN2A1, BTN3A2, C11orf68, C16orf86, C19orf12, C1QTNF6, C1orf116, C1orf122, C1orf159, C2, C21orf58, C21orf91, C3orf62, C6orf120, C8G, CA14, CABIN1, CABLES1, CABP1, CACNA1G, CAD, CAGE1, CALCOCO1, CALD1, CAMK1D, CAMK2G, CAMKK1, CAMKK2, CAMSAP1, CAND2, CAP2, CARD10, CARD8, CARMIL1, CARNS1, CASK, CATSPERG, CBFA2T2, CBS, CC2D2A, CCDC120, CCDC121, CCDC14, CCDC159, CCDC38, CCDC85C, CCDC90B, CCM2L, CCND1, CCNO, CCNP, CCNY, CCNYL1, CCPG1, CCR10, CCR7, CD14, CDC14B, CDC27, CDC42SE2, CDCA3, CDCA5, CDIN1, CDIP1, CDIPT, CDK20, CDK2AP2, CDK3, CDK5RAP2, CDK9, CDKN1A, CDKN2B, CDON, CDS2, CDYL, CDYL2, CELF1, CENPT, CEP170, CEP192, CEP68, CERS4, CFAP119, CFAP20DC, CHD4, CHD9, CHEK2, CHLSN, CHMP4A, CHRD, CHST11, CHST15, CHST6, CHTF8, CIMIP2A, CIT, CLASP2, CLCN3, CLDN12, CLDN5, CLDN6, CLDND1, CLMB, CLPB, CLPX, CLSTN3, CLTC, CLTCL1, CMIP, CNN2, CNOT1, CNOT2, CNOT4, CNOT6L, COBL, COL11A2, CORO1C, COXFA4L3, CPNE8, CPNE9, CPT1A, CRAMP1, CREB3L4, CREB5, CREBBP, CREBRF, CRISPLD2, CRTC3, CRY1, CRYBG2, CSAD, CSF3, CSGALNACT1, CSTPP1, CTBP1, CTBP2, CTDSPL, CTIF, CTNND1, CTPS1, CTSB, CUEDC1, CXXC1, CXXC5, CYB561A3, CYBRD1, CYGB, CYLD, CYP1A1, CYP1B1, CYRIB, CYTH1, CYTH2, DAB2IP, DACT3, DAG1, DAGLA, DAPK1, DAZAP1, DBN1, DCAF1, DCST2, DDX10, DDX42, DENND1A, DENND1B, DENND5A, DERA, DFFB, DGKA, DGKD, DHFR, DHX30, DHX35, DHX38, DIO3, DIP2B, DIS3L2, DKKL1, DLG1, DLGAP4, DLX3, DLX4, DNA2, DNAAF19, DNAH17, DNAJA3, DNAJB5, DNAJC14, DNAJC5, DNAJC6, DNASE1, DNMBP, DNMT3A, DNMT3B, DOCK4, DOHH, DOK2, DOK7, DORIP1, DOT1L, DPEP2NB, DPF1, DRAM1, DST, DTX2, DUS1L, DUS2, DUSP6, DUSP9, DYDC2, EEF1AKMT3, EEFSEC, EEIG1, EFNA3, EGR2, EGR3, EHD2, EHMT1, EIF2AK4, EIF4E, EIF4G3, ELF3, ELFN1, ELL2, ELOVL6, EMILIN1, EML1, ENAH, ENC1, ENTPD6, EP400, EPB41, EPB41L1, EPHX1, EPN2, EPS15L1, ERC1, ERI3, ERN1, ESPL1, ESPN, ETFRF1, ETV7, EVA1C, EVC, EXD1, EXD2, EXOC6B, EXT1, EXTL3, FAAP100, FAF1, FAM117A, FAM120A, FAM131B, FAM168A, FAM174B, FAM222B, FAM229A, FAM234A, FAM53B, FAM53C, FAM76A, FAM76B, FAM89B, FAM90A1, FANCD2, FBLIM1, FBN1, FBRSL1, FBXL12, FBXL15, FBXL16, FBXL8, FBXO32, FBXO34, FBXW11, FCHSD2, FCMR, FDXR, FERMT1, FES, FGD6, FGF2, FGFR3, FICD, FKTN, FLRT3, FMNL1, FMNL2, FNBP1, FNDC3A, FOSB, FOSL1, FOXH1, FOXK1, FOXK2, FOXL1, FOXP1, FOXP3, FOXRED2, FRG2C, FRMD3, FRS2, FTO, FZD7, FZR1, G2E3, G3BP1, GAB2, GAL3ST1, GALNT10, GAPVD1, GAREM1, GARIN2, GARNL3, GAS7, GATAD2A, GATAD2B, GCH1, GCK, GCOM1, GDNF, GHRL, GIGYF2, GINS4, GIPC1, GIPR, GLB1L, GLI4, GLIPR2, GLUL, GMPS, GNA12, GNB1L, GNPTAB, GORASP2, GPATCH8, GPBP1, GPHN, GPR137, GPR156, GPR35, GPRC5B, GPSM1, GPT2, GRAMD1B, GRAMD2B, GRAP, GRAPL, GRB10, GREB1L, GREP1, GRHL3, GRID1, GRIN1, GRN, GSE1, GSK3B, GTF2H2, GTF3C1, GTF3C3, GTPBP2, H2AC11, H2BC15, H2BC21, H3C14, HAP1, HAPLN3, HAS1, HAS3, HBP1, HCST, HDAC4, HDAC7, HDDC2, HDGFL2, HECTD1, HECTD4, HECW2, HEG1, HEMK1, HERC2, HES2, HES6, HEXIM1, HGD, HIC1, HIPK2, HIRA, HK1, HLA-C, HMGA2, HNRNPA3, HNRNPR, HOXC9, HPCAL1, HSCB, HSPA8, HSPB6, HSPD1, HUWE1, IDE, IDH2, IFT172, IFT38, IFT80, IGF1R, IGF2, IGF2BP2, IGF2BP3, IL11RA, IL17RC, IL32, INCA1, ING1, INKA2, INO80, INSR, INTS7, INTS9, IP6K2, IPO8, IPPK, IQCB1, IQCE, IQCN, IQSEC1, IRF1, IRF3, IRF7, IRF9, IRGQ, ISLR2, IST1, ITCH, ITGA7, ITPK1, ITPR1, ITPRID2, ITSN2, JADE2, JDP2, JUN, KANK1, KAT6A, KAT6B, KATNAL2, KCNIP2, KCNK4, KCNN4, KCTD11, KCTD13, KCTD17, KDM6B, KHDC4, KIAA0930, KIAA1549, KIAA1671, KIAA1958, KIF16B, KIF1B, KIF20B, KIF21B, KIF26A, KIF2A, KIF3C, KIFC2, KIRREL1, KIZ, KLF12, KLF14, KLF15, KLHL13, KLHL24, KNDC1, KPNB1, KRABD5, KREMEN2, LAMA5, LAPTM5, LARP1, LARP4B, LARS2, LBX2, LCA5L, LDB3, LENG8, LEPROTL1, LETM1, LFNG, LGI3, LGI4, LIF, LIMA1, LIMK1, LINGO1, LMNB1, LMNB2, LMTK1, LPAR3, LPCAT1, LPP, LPXN, LRBA, LRFN1, LRP5, LRRC57, LRRFIP1, LRRK1, LSP1, LTB4R, LYN, LYNX1, LYPLA1, LZTFL1, MACF1, MAD1L1, MADCAM1, MADD, MAFB, MAFF, MAMLD1, MAP1A, MAP1LC3B, MAP2K5, MAP2K6, MAP2K7, MAP3K12, MAP3K14, MAP4, MAP4K1, MAP4K4, MAPK14, MAPK4, MAPK8IP3, MAPKAP1, MAPKAPK3, MAPT, MARCHF10, MARCHF8, MARCKSL1, MARK3, MATCAP2, MBD5, MBNL2, MBNL3, MBP, MC1R, MCRIP1, MCRS1, MCTP1, MCTP2, MCU, MDN1, MEAK7, MED27, MED29, MEF2B, MEIS2, MEIS3, MELK, MEPCE, METRNL, METTL16, METTL8, MEX3B, MFGE8, MFSD11, MFSD12, MGAT5, MGAT5B, MGLL, MGRN1, MIB2, MICAL3, MICB, MIDEAS, MIEF2, MINK1, MIPOL1, MLKL, MLLT1, MLPH, MOB3A, MON1B, MORC4, MORF4L1, MPDU1, MPRIP, MRTFA, MSI2, MST1R, MTA1, MTA3, MTCL1, MTHFR, MTMR2, MTMR3, MTPAP, MTREX, MTUS1, MTUS2, MUC12, MXD3, MYB, MYCL, MYD88, MYEOV, MYL4, MYL5, MYL6, MYLIP, MYO1D, MYO1E, MYO5A, MYO9B, MYOZ3, MYPN, NAA15, NACC2, NARF, NAT16, NATD1, NAV1, NAV2, NBEA, NBN, NBPF1, NCAM2, NCAPH, NCK2, NCKAP1, NCLN, NCOA1, NCOA7, NCOR2, NCS1, NDE1, NDRG1, NDST1, NDUFAF6, NEDD4, NEIL1, NEU1, NEUROD2, NF2, NFAT5, NFATC3, NFATC4, NFE2L1, NFIA, NFIC, NFKB1, NFKBID, NFX1, NFYB, NGEF, NGFR, NHERF2, NHS, NIBAN2, NIPBL, NKAIN4, NLE1, NLRC5, NMNAT1, NMRK1, NOD1, NODAL, NOTCH4, NOXO1, NPAS1, NPAS2, NPHS1, NPIPB5, NPL, NPLOC4, NPR2, NPRL3, NRDE2, NRGN, NRL, NSD1, NSFL1C, NT5C2, NT5M, NUDCD3, NUMA1, NUMB, NUMBL, NUP153, NUTM2A, NUTM2B, NUTM2D, NUTM2E, NXF1, NXPE3, NXPH3, OASL, OBSCN, OGDH, OGFOD1, OGG1, OLFM1, OLFM2, OPA1, OS9, OSBP2, OSBPL7, OSCAR, OVOL1, P3H1, PACS2, PACSIN3, PAFAH2, PAK1, PAK4, PALLD, PALM, PALM2AKAP2, PAN2, PAQR6, PARP10, PASK, PAWR, PBX1, PBXIP1, PC, PCBP2, PCED1A, PCF11, PCGF3, PCID2, PCSK1N, PCSK4, PDE10A, PDE1A, PDE4C, PDE6G, PDLIM2, PDXDC1, PDXK, PEX14, PFAS, PGA4, PGAP2, PGBD5, PGF, PGRMC2, PHETA1, PHF20, PHF21A, PHF3, PHF7, PHKB, PHLDB1, PHLPP2, PIAS2, PID1, PIDD1, PIGQ, PIGZ, PIK3C2B, PIK3C3, PIK3CB, PIK3IP1, PILRB, PIMREG, PIP4K2C, PIP5K1C, PIP5KL1, PITPNM3, PITX3, PKD1, PKDCC, PKMYT1, PKN2, PKP4, PLCB4, PLCL2, PLEKHA2, PLEKHA6, PLEKHA7, PLEKHG3, PLIN5, PMM2, PNP, PODNL1, PODXL, POFUT3, POGK, POLK, POLM, POLR1A, POLR1B, POLR3H, POU5F1, POU6F1, PPARGC1A, PPARGC1B, PPFIA3, PPHLN1, PPIL2, PPM1F, PPP1CC, PPP1R15A, PPP1R3F, PPP2R1B, PPP2R5C, PPP2R5E, PPP3CA, PPP6R3, PPY, PRDM15, PRICKLE4, PRKAA1, PRKAG1, PRKAR1B, PRKCH, PRKCZ, PRKD2, PROCA1, PRODH, PRORP, PRPSAP1, PRR12, PRR20B, PRR5L, PRRC2A, PRRT2, PRRT4, PRSS8, PRUNE1, PSG6, PSME4, PSMG2, PTBP2, PTGES3, PTK2, PTK2B, PTP4A2, PTPN3, PTPN4, PTPRA, PTX4, PUM2, PUM3, PWP1, PWWP2B, PXN, PYGM, QSER1, RAB11FIP3, RAB2A, RAB30, RAB37, RAB3GAP1, RAB3IP, RAB40B, RAB40C, RAB6B, RABGAP1L, RABL2A, RABL6, RAD18, RAD23A, RAD23B, RAD50, RAD51D, RAD54L2, RAD9A, RAG1, RAI1, RALGAPB, RALGPS1, RALGPS2, RAP1GAP2, RAPGEF1, RASA3, RASAL2, RASSF5, RBFOX2, RBM15, RBM25, RBM4, RBM48, RBP1, RBPJ, RCBTB2, RCC1, RDH13, RDH8, RDX, RECQL5, RELB, RELL2, REM2, RERE, RERG, RFC1, RFFL, RGL2, RGMB, RGS3, RHBDD2, RHBDD3, RHBDF1, RHCE, RHEBL1, RHOT1, RHPN2, RIBC1, RIMKLB, RIN1, RIN3, RNASEH2C, RNASEK, RND1, RND2, RNF111, RNF150, RNF167, RNF2, RNF213, RNF216, RNF220, RNF41, RNF5, RNFT2, RNGTT, RNPEPL1, ROCK2, ROM1, RPAIN, RPP14, RPRD1A, RPRD2, RPS6KA4, RPTOR, RPUSD1, RRAD, RRBP1, RRP1B, RSPO3, RSRP1, RTKN, RUNDC3A, RXRA, S100A13, SACM1L, SAMD11, SBNO2, SCAF11, SCMH1, SCNN1D, SDCBP2, SDSL, SEC16A, SEC23A, SEMA4B, SEMA4G, SENP8, SEPTIN9, SERBP1, SESTD1, SETD2, SETD5, SETX, SFMBT1, SFXN1, SH2D3C, SH3BP2, SH3BP5, SH3KBP1, SH3PXD2A, SH3PXD2B, SH3RF1, SH3TC1, SH3TC2, SHBG, SHISA7, SHOX2, SHROOM2, SIRT6, SIRT7, SKA3, SKI, SKP2, SLC11A1, SLC11A2, SLC12A3, SLC12A8, SLC16A11, SLC17A7, SLC19A1, SLC23A3, SLC25A25, SLC25A43, SLC25A44, SLC25A47, SLC26A8, SLC27A4, SLC29A1, SLC29A2, SLC29A4, SLC30A3, SLC35D2, SLC38A1, SLC44A1, SLC44A2, SLC45A4, SLC46A1, SLC4A11, SLC4A7, SLC50A1, SLC5A10, SLC5A3, SLC6A8, SLC7A1, SLC7A5, SLC7A6, SLC9A1, SLX9, SMAD2, SMAD3, SMAD6, SMARCAD1, SMARCB1, SMARCC1, SMC5, SMG6, SMIM29, SMOC1, SMPD1, SMTNL2, SMURF2, SNX14, SNX16, SNX25, SOCS4, SOCS6, SORBS2, SP6, SPAG9, SPAST, SPECC1, SPECC1L, SPEG, SPEN, SPHK1, SPIDR, SPIRE1, SPIRE2, SPOP, SRCAP, SRGAP1, SRGAP2, SRI, SRRM3, SSH1, SSR1, ST3GAL2, ST3GAL3, ST3GAL4, ST7, STAG1, STAP2, STARD8, STAT6, STAU2, STEAP3, STK10, STK24, SUFU, SUOX, SUPT4H1, SVIL, SYBU, SYDE1, SYNCRIP, SYVN1, TAB2, TACC2, TADA2A, TAF7, TBC1D1, TBC1D16, TBC1D24, TBC1D25, TBC1D26, TBC1D30, TBC1D3F, TBC1D7, TBL1X, TBL1XR1, TBX2, TCF20, TCF3, TCOF1, TECPR1, TEDC2, TEPSIN, TFAP4, TFCP2, TGFA, TGFBR1, THAP10, THBS1, THBS3, THNSL2, THOC2, THOC5, THRA, THRB, TINAGL1, TJAP1, TJP1, TK1, TK2, TLCD3B, TMC4, TMC8, TMEM129, TMEM151A, TMEM184A, TMEM184B, TMEM200B, TMEM209, TMEM229B, TMEM231, TMEM248, TMEM268, TMUB2, TMX4, TNFAIP8, TNFRSF10D, TNFRSF1A, TNFSF13, TNK2, TNRC18, TNRC6A, TNS1, TNS3, TOGARAM2, TOM1L1, TOR2A, TP53I13, TP53INP2, TPM4, TRAF3IP2, TRAF4, TRAK1, TRAPPC14, TRAPPC2L, TRAPPC6A, TRAPPC9, TRERF1, TRIB3, TRIM29, TRIM55, TRIM74, TRIO, TRIP13, TRPC4AP, TSEN2, TSLIG3A, TSPAN14, TSPAN15, TSPAN9, TSPYL4, TTC24, TTC27, TTC7A, TTC7B, TTLL11, TTLL3, TTPAL, TTYH1, TTYH3, TUBA4A, TUBA8, TUBB, TUBB3, TUBD1, TULP4, TUT4, TXNL4B, TXNRD1, TYRP1, U2SURP, UACA, UBAC2, UBALD2, UBE2E2, UBE2E3, UBE2F, UBE2G1, UBE3B, UBE4B, UBR3, UCK2, UPK2, UPP1, UQCC4, URGCP, USF1, USHBP1, USP10, USP11, USP12, USP2, USP28, USP32, USP35, USP4, USP48, UTP6, VAC14, VAMP1, VANGL1, VAPA, VAV2, VPS13A, VPS13D, VPS37D, VPS54, VSTM2A, VTCN1, VWA3B, VWA5B2, WAC, WDR41, WDR55, WDR81, WDR83, WDR86, WIPF2, WNK1, WNK3, WNK4, WNT5B, WNT7B, WRAP73, WSB1, WWC1, XPO1, XPO7, XPR1, YJU2B, YPEL5, YTHDC2, YTHDF3, ZBED1, ZBED5, ZBTB10, ZBTB21, ZBTB47, ZBTB7B, ZC2HC1C, ZC3H11A, ZC3H12D, ZC3H4, ZCCHC3, ZCWPW1, ZEB1, ZFAND3, ZFAT, ZFP36L1, ZFTRAF1, ZFYVE28, ZHX3, ZKSCAN5, ZMYM3, ZMYND11, ZNF114, ZNF12, ZNF148, ZNF169, ZNF232, ZNF24, ZNF250, ZNF263, ZNF277, ZNF286A, ZNF304, ZNF362, ZNF432, ZNF446, ZNF496, ZNF503, ZNF512B, ZNF517, ZNF532, ZNF550, ZNF557, ZNF585B, ZNF596, ZNF609, ZNF618, ZNF646, ZNF692, ZNF7, ZNF74, ZNF789, ZNF837, ZNF839, ZNF843, ZNF853, ZNRD2, ZNRF1, ZNRF3, ZSWIM8, ZZEF1
